Paper: PMC12214543 (part 1 of 5)
Source: Rummagene, which extracts columns of genes from supplementary tables. Genes are given as human symbols even where the study used another organism, and not in the table's order.

Column: 41598_2025_7074_MOESM1_ESM.xlsx-S1-TF
Genes (161): AR, ARNT, BRCA1, CEBPA, CREB1, E2F1, E2F3, E2F4, E2F6, E2F7, ELK1, ELK3, ELK4, ESR1, ESR2, ETS1, ETS2, EWSR1, FEV, FLI1, FOSL1, FOSL2, FOXA1, FOXA2, FOXA3, FOXC1, FOXC2, FOXD1, FOXD2, FOXD3, FOXF2, FOXI1, FOXL1, FOXO1, FOXO3, FOXO4, FOXO6, GATA1, GATA2, GATA3, GATA4, GATA5, GATA6, HIF1A, HINFP, HLF, HNF1B, HNF4A, HOXA1, HOXA10, HOXA2, HOXA4, HOXA5, HOXA6, HOXA7, HOXA9, INSM1, IRF1, IRF2, IRF3, IRF4, IRF5, IRF6, IRF7, IRF8, IRF9, JUN, JUNB, JUND, MAX, MEF2A, MEF2B, MEF2C, MEF2D, MYC, MYF5, MYF6, MZF1, NFATC2, NFATC3, NFE2L2, NFIC, NFIL3, NFKB1, NFKB2, NFYA, NHLH1, NHLH2, NKX3-1, NKX3-2, NR1H2, NR1I2, NR2F1, NR3C1, NR4A2, PAX6, PBX1, PDX1, PGR, PLAG1, PLAGL2, PPARG, RARA, RARB, RARG, RELA, REST, RFX1, RFX2, RFX3, RFX4, RFX5, RFX7, RFXANK, RFXAP, RORA, RREB1, RXRA, SOX10, SOX12, SOX13, SOX14, SOX15, SOX18, SOX2, SOX4, SOX8, SOX9, SP1, SP2, SP3, SP4, SP5, SP8, SP9, SPI1, SPIB, SRF, SRY, STAT1, STAT2, STAT3, STAT5A, TAL1, TBP, TCF3, TCF4, TEAD1, TEAD2, TEAD3, TEAD4, TFAP2A, TLX1, TP53, USF1, USF2, VDR, XBP1, YY1, YY2, ZNF354C

Column: 41598_2025_7074_MOESM1_ESM.xlsx-S2-Input-NPs
Genes (1905): AAAS, AATF, ABHD14B, ABI2, ABL1, ABRAXAS1, ACD, ACIN1, ACP1, ACSL3, ACTL6A, ACTR8, ACYP2, ADAR, ADARB1, ADI1, ADNP, ADPRS, AFF4, AFG2B, AHCTF1, AHDC1, AK6, AKAP17A, AKAP8, AKAP8L, ALDOC, ALG8, ALKBH2, ALX4, ALYREF, AMMECR1, AMMECR1L, AMZ2, ANAPC10, ANAPC11, ANAPC15, ANAPC2, ANAPC5, ANKRD17, ANKZF1, ANLN, ANP32A, ANP32B, ANP32E, ANXA11, ANXA5, ANXA8L1, AP3B1, APEX1, API5, APOBEC3B, APOC3, APTX, AQR, ARB2A, ARGLU1, ARHGEF38, ARID1A, ARID1B, ARID2, ARID4A, ARIH1, ARL2, ARL4A, ARL6IP4, ARL6IP6, ARMC8, ARNT, ARPC2, ARPC3, ARRB1, ARRB2, ASCC1, ASF1A, ASH2L, ASXL2, ATAD1, ATAD2, ATAD5, ATF1, ATF2, ATF3, ATM, ATOX1, ATP6V1C1, ATP6V1G1, ATRIP, ATRX, AUP1, AURKB, BABAM1, BACC1, BACH1, BAG1, BANF1, BANP, BAP1, BARD1, BAZ1B, BAZ2A, BAZ2B, BBX, BCCIP, BCL2L2, BCL7B, BCL7C, BCLAF1, BCOR, BCORL1, BEND3, BHLHE40, BICRAL, BKGD, BLM, BLTP3B, BMAL1, BMI1, BOD1L1, BOP1, BPNT1, BPTF, BRCA1, BRCC3, BRD1, BRD2, BRD3, BRD4, BRD8, BRD9, BRK1, BRMS1L, BRPF3, BTAF1, BUB3, BUD13, BUD23, BUD31, C12orf43, C15orf61, C18orf21, C19orf47, C19orf53, C1D, C1S, C1orf174, C1orf35, C2orf42, C5orf24, C8orf33, C8orf82, C9orf78, CACUL1, CAPG, CASP8AP2, CASZ1, CBLL1, CBR1, CBX1, CBX2, CBX3, CBX4, CBX5, CBX8, CC2D1B, CCAR1, CCAR2, CCDC12, CCDC127, CCDC59, CCDC77, CCNC, CCNH, CCNK, CCNQ, CCNT1, CD2BP2, CD70, CDA, CDC27, CDC40, CDC5L, CDC73, CDCA2, CDCA5, CDCA8, CDIPT, CDK11B, CDK2, CDK2AP1, CDK5, CDK7, CDK8, CDK9, CDKN1A, CDKN2A, CDKN2AIP, CDX2, CDYL, CEBPB, CEBPD, CEBPG, CELF1, CENATAC, CENPB, CENPF, CENPH, CENPI, CENPN, CENPP, CENPQ, CENPT, CENPV, CENPW, CFAP20, CFDP1, CGAS, CGGBP1, CHAF1A, CHAF1B, CHAMP1, CHD1L, CHD2, CHD3, CHD4, CHD6, CHD7, CHD8, CHEK1, CHLSN, CHTOP, CIAO1, CIRBP, CIZ1, CLIC3, CLK1, CLK3, CLOCK, CLP1, CMPK1, CMSS1, CNBP, CNOT11, CNOT2, CNOT7, COIL, COPS3, COPS4, COPS5, COPS6, COPS7A, COPS7B, COPS8, CPA4, CPNE1, CPS1, CPSF1, CPSF2, CPSF4, CPSF6, CPSF7, CREB1, CREB5, CRIP2, CRIPT, CRKL, CRYBG2, CSE1L, CSNK1D, CSTF1, CSTF2, CSTF2T, CSTF3, CTBP1, CTBP2, CTCF, CTDSPL2, CTNNBL1, CTR9, CUL1, CUL4A, CUL4B, CWC15, CWC22, CWC25, CWF19L2, CXXC1, CXXC5, CYRIB, CYSRT1, DAZAP1, DCAF1, DCAF13, DCAF7, DCAKD, DCLRE1A, DCPS, DCTN5, DCUN1D1, DCUN1D5, DDA1, DDB1, DDX1, DDX10, DDX17, DDX19A, DDX19B, DDX20, DDX23, DDX27, DDX31, DDX39A, DDX39B, DDX41, DDX42, DDX46, DDX47, DDX5, DDX50, DDX51, DDX52, DDX55, DDX56, DEF6, DEK, DENND2B, DERA, DHRS1, DHX15, DHX16, DHX33, DHX34, DHX35, DHX36, DHX37, DHX38, DHX40, DHX8, DHX9, DIDO1, DIMT1, DIS3, DISP3, DKC1, DLG3, DLST, DLX1, DLX3, DMAP1, DNAAF10, DNAJB1, DNAJB4, DNAJB6, DNAJC17, DNAJC25, DNAJC7, DNAJC8, DNAJC9, DNMT1, DNTTIP2, DPCD, DPF2, DPH1, DPH2, DPY30, DR1, DRG1, DROSHA, DSCC1, DSN1, DTWD1, DUSP11, DUSP12, DUSP23, DUSP3, DUT, DYNLT1, E2F3, E2F6, EBNA1BP2, ECPAS, ECSIT, EED, EEF1D, EFTUD2, EGR1, EHMT1, EHMT2, EIF3L, EIF4A3, EIF6, EIPR1, ELAC2, ELAVL1, ELF1, ELF2, ELK1, ELK3, ELL, ELOA, EMD, EME1, EMG1, EMSY, ENDOD1, ENSA, EP300, EP400, EPC1, EPC2, EPOP, ERBIN, ERCC1, ERCC2, ERCC3, ERCC4, ERCC6, ERGIC1, ERH, ESF1, ESPL1, ESS2, ETAA1, ETV3, ETV6, EWSR1, EXOC4, EXOSC1, EXOSC10, EXOSC2, EXOSC3, EXOSC5, EXOSC7, EXOSC9, EYA1, EYA3, EZH2, FAAP24, FAM107B, FAM32A, FAM50A, FAM50B, FAM76B, FANCD2, FANCF, FANCI, FANCL, FANCM, FARSB, FBL, FBXL18, FBXL6, FBXO11, FBXO28, FBXO31, FBXO46, FBXO5, FCF1, FEN1, FGF2, FIBP, FIP1L1, FIZ1, FKBP5, FLYWCH1, FLYWCH2, FMN1, FN3KRP, FOS, FOSL2, FOXA1, FOXC1, FOXC2, FOXF2, FOXK1, FOXK2, FOXP1, FOXP4, FTSJ3, FUBP1, FUBP3, FUS, FYRD1, FYTTD1, FZR1, GABPA, GABPB1, GABPB2, GAPDHS, GAR1, GATA2, GATA6, GATAD1, GATAD2A, GATAD2B, GATD1, GCLC, GDA, GDPD3, GEMIN2, GEMIN6, GET3, GFOD2, GFPT1, GINS1, GLE1, GLI3, GLYR1, GMEB2, GMPPA, GNAQ, GNL2, GNL3, GNL3L, GON4L, GPALPP1, GPATCH11, GPKOW, GPN3, GPS1, GPS2, GRB2, GRWD1, GSK3A, GSK3B, GSS, GTF2A1, GTF2A2, GTF2B, GTF2E1, GTF2E2, GTF2F1, GTF2F2, GTF2H1, GTF2H2, GTF2H3, GTF2H4, GTF2I, GTF2IRD1, GTF3C1, GTF3C2, GTF3C3, GTF3C4, GTF3C5, GTPBP4, GZF1, H1-0, H1-1, H1-10, H1-2, H1-4, H1-5, H2BC26, H2BC5, H3-3A, HASPIN, HAT1, HCFC1, HCFC2, HDAC1, HDAC2, HDAC3, HDGF, HDGFL2, HDGFL3, HDHD3, HDIP1, HEATR1, HEATR3, HECTD1, HELLS, HIC2, HIKESHI, HIRA, HIVEP1, HLTF, HMCES, HMG20A, HMG20B, HMGA1, HMGA2, HMGB1, HMGB2, HMGB3, HMGN1, HMGN2, HMGN3, HMGN4, HMGN5, HMGXB3, HMGXB4, HNRNPA0, HNRNPA1, HNRNPA1L2, HNRNPA2B1, HNRNPA3, HNRNPAB, HNRNPC, HNRNPD, HNRNPDL, HNRNPF, HNRNPH1, HNRNPH2, HNRNPH3, HNRNPK, HNRNPL, HNRNPLL, HNRNPM, HNRNPR, HNRNPU, HNRNPUL1, HNRNPUL2, HOMEZ, HOXA11, HOXC10, HOXC5, HOXC9, HP1BP3, HPSE, HSPA8, HTATSF1, HUS1, ICE1, ICE2, IFI16, IFRD2, IGHMBP2, IK, IKZF5, IL37, ILF2, IMP3, IMP4, IMPA2, ING1, ING2, ING3, INO80B, INO80C, INO80E, INTS1, INTS13, INTS15, INTS3, INTS4, INTS5, INTS6, INTS7, INTS8, INTS9, IPO5, IPO8, IRF1, IRF2, IRF2BP2, ISG20L2, ISY1, ITCH, ITGB1BP1, IWS1, JDP2, JMJD1C, JUN, JUNB, JUND, KANK2, KANSL1, KANSL3, KAT2B, KAT5, KAT6B, KAT7, KAT8, KCTD1, KCTD10, KCTD14, KCTD15, KDM1A, KDM1B, KDM2A, KDM2B, KDM3A, KDM3B, KDM4B, KDM4D, KDM5A, KDM6A, KHDC4, KHDRBS1, KHSRP, KIF22, KIF23, KIN, KLF12, KLF16, KLF3, KLF4, KLF5, KLHL18, KMT2A, KMT2B, KMT2C, KMT5A, KMT5B, KMT5C, KNOP1, KPNA1, KPNA2, KPNA4, KPNB1, KRI1, KRR1, KRT77, L3MBTL2, LAMTOR2, LAS1L, LBR, LCOR, LDB1, LEMD2, LEMD3, LENG8, LEO1, LGALSL, LIAS, LIG3, LIN37, LIN9, LLPH, LMNA, LMNB1, LMNB2, LMO4, LRIF1, LRR1, LRRC40, LRRC41, LRRC47, LRWD1, LSM10, LSM11, LSM2, LSM3, LSM7, LSM8, LUC7L, LUC7L2, LUC7L3, LYAR, LYRM4, LYSMD1, LZIC, MACROD1, MACROH2A1, MAD1L1, MAD2L1, MAD2L1BP, MAD2L2, MAEA, MAFF, MAFK, MAGOH, MAK16, MAP2K4, MAP2K6, MAPK14, MAPK3, MAT2A, MATR3, MAU2, MAX, MAZ, MBD1, MBD2, MBD3, MBD4, MBNL1, MBNL2, MBTD1, MCEE, MCM10, MCM2, MCM3, MCM4, MCM5, MCM6, MCM7, MCRS1, MDC1, ME1, MEAF6, MECP2, MED1, MED10, MED11, MED12, MED13, MED14, MED15, MED16, MED17, MED18, MED19, MED21, MED22, MED23, MED25, MED26, MED27, MED28, MED29, MED30, MED31, MED4, MED6, MED7, MED8, MEF2A, MEF2C, MEF2D, MEIS1, MEN1, MEPCE, METTL1, METTL16, METTL17, METTL5, MFAP1, MGA, MGMT, MGST3, MICU2, MIDEAS, MIER1, MIF4GD, MIS18BP1, MKI67, MLF2, MLH1, MLLT1, MLLT10, MLLT6, MLX, MNAT1, MNDA, MNT, MOB2, MON2, MORC2, MORC3, MORF4L1, MORF4L2, MOSPD1, MPG, MPHOSPH10, MPHOSPH6, MPHOSPH8, MPLKIP, MRE11, MRGBP, MRTFA, MRTFB, MRTO4, MSANTD2, MSH2, MSH3, MSH6, MSL1, MSL3, MTA1, MTA2, MTA3, MTBP, MTF2, MTMR3, MTREX, MUS81, MXI1, MYADM, MYBBP1A, MYBL1, MYBL2, MYC, MYCBP, MYG1, MYH14, MYO1C, MYO1E, MYOD1, MYPN, NAA40, NAA50, NABP1, NABP2, NACC1, NADK, NAE1, NAIF1, NAMPT, NANS, NAP1L4, NAT10, NAV2, NAXE, NBN, NCAPD3, NCAPG2, NCAPH2, NCBP2, NCBP3, NCOA6, NCOR1, NDC1, NEK7, NELFA, NELFB, NELFCD, NELFE, NFAT5, NFIA, NFIB, NFIC, NFIL3, NFIX, NFKB1, NFKBIL1, NFRKB, NFXL1, NFYA, NFYB, NFYC, NHEJ1, NIFK, NIP7, NIPBL, NKIRAS2, NKRF, NKX2-5, NLE1, NMD3, NME3, NME7, NMNAT1, NOAZFP, NOC3L, NOC4L, NOL10, NOL11, NOL4L, NOL6, NOL8, NOL9, NOLC1, NOM1, NONO, NOP10, NOP14, NOP16, NOP2, NOP53, NOP56, NOP58, NOP9, NOSIP, NPAS2, NPAT, NPEPL1, NPM1, NR0B2, NR1H2, NR1H3, NR2C1, NR2C2, NR2F1, NR2F2, NR2F6, NR4A1, NR4A2, NRDC, NRF1, NRM, NSA2, NSD1, NSD2, NSFL1C, NSL1, NSMCE1, NSMCE2, NSMCE4A, NSUN2, NSUN5, NT5DC1, NTMT1, NUCLEOLIN, NUDCD1, NUDT16, NUDT21, NUF2, NUFIP2, NUMA1, NUP107, NUP133, NUP153, NUP155, NUP188, NUP35, NUP37, NUP42, NUP43, NUP50, NUP54, NUP62, NUP85, NUP88, NUSAP1, NVL, NXF1, OARD1, OGFOD3, OGG1, OGT, OIP5, ORC1, ORC2, ORC3, ORC4, ORC5, ORC6, OSGEP, OVCA2, OXNAD1, PAAF1, PABPN1, PAF1, PAK1IP1, PAK2, PAPOLA, PAPOLG, PARN, PARP1, PARP12, PARP2, PATZ1, PAXBP1, PAXIP1, PAXX, PBDC1, PBRM1, PBX1, PBX2, PBX3, PCBD1, PCBP1, PCF11, PCGF1, PCGF2, PCGF5, PCID2, PCNA, PCNP, PCYT1A, PDCD11, PDCD4, PDS5A, PDS5B, PDXK, PEF1, PELO, PELP1, PEPD, PEX3, PGAM1, PGLS, PGP, PHAX, PHC2, PHC3, PHF1, PHF10, PHF12, PHF2, PHF20, PHF20L1, PHF21A, PHF3, PHF5A, PHF6, PHF8, PHIP, PHLDA2, PIAS2, PIAS4, PIK3C2A, PIMREG, PIN1, PIN4, PINX1, PITX1, PKNOX1, PKP1, PLCB3, PLRG1, PM20D2, PMF1, PML, PMM2, PMS2, PNKP, PNN, PNO1, POGLUT2, POGZ, POLA2, POLD1, POLD2, POLD3, POLDIP3, POLE2, POLE3, POLL, POLR1A, POLR1B, POLR1C, POLR1E, POLR1F, POLR1G, POLR1H, POLR2A, POLR2B, POLR2C, POLR2D, POLR2E, POLR2G, POLR2H, POLR2I, POLR2L, POLR3A, POLR3B, POLR3C, POLR3D, POLR3E, POLR3F, POLR3G, POLR3H, POM121, POP1, POP4, POP5, POP7, POU2F1, PPARG, PPHLN1, PPIE, PPIG, PPIL1, PPIL2, PPIL3, PPIL4, PPM1D, PPM1G, PPME1, PPP1CB, PPP1R10, PPP1R7, PPP1R8, PPP4C, PPP4R2, PPWD1, PQBP1, PRCC, PRDM1, PRDM10, PRDM15, PRIM2, PRKAA1, PRKDC, PRMT1, PRP4K, PRPF18, PRPF19, PRPF3, PRPF31, PRPF38A, PRPF4, PRPF40A, PRPF6, PRPF8, PRR14, PRR14L, PRR3, PSIP1, PSMA1, PSMA6, PSMB1, PSMB2, PSMB4, PSMB7, PSMC3IP, PSMD1, PSMD13, PSMD14, PSMD3, PSMD4, PSMD7, PSME2, PSME3, PSMG2, PSPC1, PTBP1, PTBP2, PTBP3, PTER, PTMA, PTPA, PTPN2, PTPN6, PUF60, PUM3, PURB, PUS7, PWP1, PWP2, PWWP2A, PYCARD, QKI, QSER1, RAB5A, RAB8A, RAB9A, RACGAP1, RACK1, RAD1, RAD18, RAD21, RAD23A, RAD23B, RAD50, RAD51, RAD51AP1, RAD52, RAE1, RAI1, RAI14, RALGAPB, RALY, RAN, RANBP2, RANBP3, RANGAP1, RARG, RAVER1, RB1, RBBP4, RBBP5, RBBP6, RBBP7, RBIS, RBM10, RBM12, RBM12B, RBM14, RBM15, RBM15B, RBM17, RBM19, RBM22, RBM25, RBM26, RBM27, RBM28, RBM3, RBM33, RBM34, RBM39, RBM4, RBM42, RBM45, RBM4B, RBM5, RBM6, RBM7, RBM8A, RBMS2, RBMX, RBMX2, RBMXL1, RBPJ, RBX1, RCC1, RCL1, RCOR1, RCOR2, RCOR3, RDH14, RECQL, RECQL5, REPIN1, REST, REXO4, RFC1, RFC2, RFC3, RFC4, RFC5, RFX1, RFX3, RFX5, RFXANK, RFXAP, RGS10, RIF1, RING1, RIOX1, RIOX2, RLF, RLIM, RMI1, RMI2, RMP64, RNASEH2A, RNASEH2B, RNASEH2C, RNF169, RNF2, RNF20, RNF40, RNGTT, RNMT, RNPS1, RPA1, RPA2, RPF1, RPF2, RPL18A, RPL22, RPL22L1, RPL27, RPL7A, RPP25, RPP25L, RPP30, RPP38, RPP40, RPRD1B, RPRD2, RPS19, RPS6KA3, RPUSD3, RRAGC, RREB1, RRN3, RRP12, RRP36, RRP7A, RRP9, RRS1, RSBN1, RSBN1L, RSL24D1, RSRC1, RTCA, RTCB, RTF2, RTRAF, RUNX1, RUNX2, RUNX3, RXRA, RXRB, RYBP, S100A4, S100P, SACK1A, SAFB, SAFB2, SAP130, SAP18, SAP30, SAP30BP, SARNP, SART1, SART3, SCAF1, SCAF11, SCAF4, SCAF8, SCAI, SCFD2, SCMH1, SCNM1, SDAD1, SDCBP2, SDE2, SEC11A, SEC13, SEC24B, SELENBP1, SELENOH, SENP1, SENP3, SEPHS1, SERF2, SERPINB8, SET, SETD1A, SETD5, SETD7, SETMAR, SF1, SF3A1, SF3A2, SF3A3, SF3B1, SF3B2, SF3B3, SF3B4, SF3B5, SF3B6, SFPQ, SFSWAP, SGF29, SGO1, SGPP1, SGTA, SH3BGRL3, SHCBP1, SIN3A, SIN3B, SINHCAF, SIRT6, SIRT7, SIX2, SIX4, SKI, SKIC2, SKIL, SKP1, SLC25A12, SLC3A2, SLC4A1AP, SLF1, SLFN5, SLTM, SLU7, SLX9, SMAD5, SMARCA1, SMARCA2, SMARCA4, SMARCA5, SMARCB1, SMARCC1, SMARCC2, SMARCD1, SMARCD2, SMARCE1, SMC1A, SMC2, SMC3, SMC5, SMC6, SMCHD1, SMG8, SMIM13, SMNDC1, SMPD4, SMS, SMTN, SMUG1, SMYD3, SNAI1, SNAPC2, SNIP1, SNRNP200, SNRNP27, SNRNP35, SNRNP40, SNRNP48, SNRNP70, SNRPA, SNRPA1, SNRPB, SNRPB2, SNRPC, SNRPD3, SNW1, SON, SP1, SP100, SP110, SP140L, SP2, SP3, SP4, SPAG7, SPAST, SPC24, SPECC1, SPEN, SPIN1, SPRYD4, SPTBN4, SPTY2D1, SRCAP, SREK1, SRFBP1, SRM, SRP14, SRRM2, SRRT, SRSF1, SRSF10, SRSF11, SRSF2, SRSF3, SRSF4, SRSF5, SRSF6, SRSF7, SRSF9, SS18, SSB, SSBP3, SSBP4, STAG1, STAG2, STAMBP, STAT1, STAU2, STEAP4, STEEP1, STK10, STK26, STK35, STN1, STXBP3, SUB1, SUGP1, SUGP2, SUMO1, SUMO2, SUMO3, SUN1, SUN2, SUPT16H, SUPT20H, SUPT3H, SUPT4H1, SUPT5H, SUPT7L, SURF2, SURF6, SUZ12, SYF2, SYMPK, SYNCRIP, SYNE3, TADA1, TADA2A, TADA2B, TADA3, TAF1, TAF10, TAF11, TAF15, TAF4, TAF4B, TAF5, TAF5L, TAF6, TAF6L, TAF7, TAF8, TAF9, TAF9B, TAPBP, TARDBP, TASOR, TASOR2, TATDN1, TATDN3, TAX1BP3, TBL1X, TBL1XR1, TBL3, TBP, TBPL1, TBX3, TCEA1, TCEA2, TCEANC2, TCERG1, TCF12, TCF20, TCF7L2, TCOF1, TDG, TDP1, TDP2, TEAD1, TEAD4, TERF1, TERF2, TERF2IP, TEX10, TFAP2A, TFAP2C, TFCP2, TFDP1, TFDP2, TFIP11, TFPT, TGIF1, TGIF2, THAP1, THAP10, THAP11, THOC1, THOC2, THOC3, THOC5, THOC6, THRAP3, THY1, THYN1, TIA1, TIAL1, TICRR, TIGD2, TINF2, TKT, TLE3, TLK1, TMA16, TMA7, TMEM201, TMEM209, TMEM35B, TMEM41A, TMEM50B, TMEM69, TMPO, TMUB1, TMX4, TNPO1, TOE1, TOP1, TOP2A, TOP2B, TOPBP1, TOR1A, TOR1AIP1, TOX4, TP53BP1, TPI1, TPR, TPX2, TRA2A, TRA2B, TRAF4, TRERF1, TRIM27, TRIM28, TRIM41, TRIP12, TRIP13, TRIP4, TRIR, TRMT1L, TRPS1, TRRAP, TSEN15, TSEN2, TSEN34, TSLIG2, TSLIG3B, TSNAX, TSPYL1, TSR1, TTC9C, TTF1, TWIST2, TXNL4A, TXNL4B, TXNRD1, U2AF1, U2AF2, U2SURP, UACA, UBA1, UBA2, UBE2A, UBE2E1, UBE2I, UBE2M, UBE2N, UBE2Q1, UBE2T, UBE2V1, UBE2V2, UBFD1, UBLCP1, UBN1, UBN2, UBP1, UBQLN1, UBR5, UBTF, UBXN7, UCHL3, UCK2, UFC1, UGDH, UHRF1, UHRF2, UIMC1, UNC45A, UNG, UPF1, UPF3A, UPP1, URB1, URB2, USF1, USF2, USP1, USP12, USP22, USP3, USP36, USP39, USP42, USP46, USP48, USP7, UTP11, UTP14A, UTP18, UTP20, UTP23, UTP3, UTP4, UTP6, VDR, VEZF1, VIRMA, VPS72, VRK1, VRK3, VWA5A, WAC, WAPL, WBP11, WDHD1, WDR13, WDR18, WDR25, WDR3, WDR33, WDR36, WDR46, WDR5, WDR55, WDR74, WDR76, WDR82, WHR1, WIZ, WRAP53, WRN, WRNIP1, WTAP, XAB2, XPC, XPO1, XPO5, XPOT, XRCC1, XRCC4, XRCC5, XRCC6, XRN2, YAF2, YBEY, YEATS2, YEATS4, YJU2, YLPM1, YTHDC1, YY1, YY2, ZBED4, ZBED6, ZBTB1, ZBTB11, ZBTB14, ZBTB21, ZBTB24, ZBTB35, ZBTB38, ZBTB4, ZBTB40, ZBTB48, ZBTB7A, ZBTB7B, ZBTB9, ZC3H11A, ZC3H13, ZC3H14, ZC3H18, ZC3H3, ZC3H4, ZC3H8, ZC3HC1, ZCCHC8, ZCCHC9, ZFAND6, ZFC3H1, ZFP37, ZFP64, ZFP91, ZFR, ZFX, ZGPAT, ZHX1, ZHX2, ZHX3, ZIC2, ZKSCAN1, ZKSCAN4, ZKSCAN8, ZMAT5, ZMYM3, ZMYM4, ZMYND11, ZMYND8, ZNF106, ZNF142, ZNF143, ZNF146, ZNF148, ZNF174, ZNF184, ZNF207, ZNF217, ZNF219, ZNF22, ZNF24, ZNF280C, ZNF281, ZNF292, ZNF3, ZNF317, ZNF318, ZNF320, ZNF326, ZNF341, ZNF346, ZNF35, ZNF350, ZNF362, ZNF384, ZNF414, ZNF444, ZNF45, ZNF451, ZNF460, ZNF462, ZNF511, ZNF512, ZNF512B, ZNF516, ZNF532, ZNF579, ZNF581, ZNF592, ZNF593, ZNF609, ZNF623, ZNF627, ZNF629, ZNF638, ZNF639, ZNF652, ZNF664, ZNF668, ZNF687, ZNF689, ZNF691, ZNF740, ZNF768, ZNF771, ZNF777, ZNF787, ZNF830, ZNHIT1, ZRANB2, ZSCAN25, ZSCAN26, ZSCAN29, ZSCAN5A, ZWINT, ZXDC, ZZEF1, ZZZ3

Column: 41598_2025_7074_MOESM1_ESM.xlsx-S2-catTFRE-80-NPs
Genes (1916): AAAS, AATF, ABHD14B, ABI2, ABL1, ACIN1, ACP1, ACSL3, ACTL6A, ACTR8, ACYP2, ADAR, ADARB1, ADNP, ADPRS, AFF4, AFG2B, AGL, AGTPBP1, AHCTF1, AHDC1, AKAP17A, AKAP8, AKAP8L, ALDOC, ALG8, ALKBH2, ALX4, ALYREF, AMPD3, ANAPC10, ANAPC11, ANAPC2, ANAPC5, ANKRD17, ANKS1B, ANKZF1, ANLN, ANP32A, ANP32B, ANP32E, ANXA11, ANXA5, ANXA8L1, AP3B1, APEX1, API5, APOBEC3B, APOC3, APTX, AQR, ARB2A, ARGLU1, ARHGAP10, ARID1A, ARID1B, ARID2, ARID4A, ARIH1, ARL6IP4, ARL6IP6, ARMC8, ARNT, ARPC2, ARPC3, ARRB1, ARRB2, ASF1A, ASH2L, ASXL2, ATAD1, ATAD2, ATAD5, ATF1, ATF2, ATF3, ATF4, ATF5, ATF6B, ATF7IP, ATM, ATP6V1C1, ATR, ATRIP, ATRX, ATXN1, ATXN1L, AUP1, AURKB, BACC1, BACH1, BACH2, BAG1, BANF1, BANP, BAP1, BARD1, BAZ1B, BAZ2A, BAZ2B, BBX, BCCIP, BCL7B, BCL7C, BCLAF1, BCOR, BCORL1, BEND3, BHLHE40, BICRA, BICRAL, BKGD, BLM, BLTP3B, BMAL1, BMAL2, BMI1, BOD1L1, BOP1, BPTF, BRAT1, BRCA1, BRCC3, BRD1, BRD2, BRD3, BRD4, BRD8, BRD9, BRIP1, BRK1, BRMS1L, BRPF3, BTAF1, BTBD16, BUB1, BUB3, BUD13, BUD23, BUD31, C12orf43, C14orf93, C15orf61, C18orf21, C19orf47, C19orf53, C1D, C1orf174, C1orf35, C2orf42, C5orf24, C8orf33, C9orf78, CACTIN, CAPG, CASK, CASP8AP2, CASZ1, CBLL1, CBR1, CBX1, CBX2, CBX3, CBX4, CBX5, CBX8, CC2D1B, CCAR1, CCAR2, CCDC12, CCDC127, CCDC59, CCDC77, CCNC, CCNH, CCNK, CCNT1, CD2BP2, CD70, CDA, CDC27, CDC40, CDC5L, CDC7, CDC73, CDCA2, CDCA5, CDCA8, CDIPT, CDK11B, CDK12, CDK13, CDK2, CDK2AP1, CDK5, CDK7, CDK8, CDK9, CDKN2A, CDKN2AIP, CDX2, CDYL, CEBPB, CEBPD, CEBPG, CELF1, CENATAC, CENPB, CENPF, CENPH, CENPI, CENPN, CENPP, CENPT, CENPV, CFAP20, CGAS, CGGBP1, CHAF1A, CHAF1B, CHAMP1, CHD1, CHD1L, CHD2, CHD3, CHD4, CHD6, CHD7, CHD8, CHD9, CHLSN, CHTF18, CHTOP, CIC, CIRBP, CIZ1, CLIC3, CLK1, CLK3, CLOCK, CLP1, CMPK1, CMSS1, CMTR1, CNBP, CNOT2, COIL, COPS3, COPS4, COPS5, COPS6, COPS7A, COPS8, CPA4, CPNE1, CPS1, CPSF1, CPSF2, CPSF4, CPSF6, CPSF7, CRAMP1, CREB1, CREB5, CREM, CRIP2, CRIPT, CRKL, CRTC2, CSE1L, CSNK1D, CSTF1, CSTF2, CSTF2T, CSTF3, CTBP1, CTBP2, CTCF, CTDSPL2, CTNNBL1, CTR9, CUL1, CUL2, CUL4A, CUL4B, CWC22, CWC25, CWF19L2, CXXC1, CXXC5, CYRIB, CYSRT1, DAXX, DAZAP1, DCAF1, DCAF13, DCAF7, DCAKD, DCLRE1A, DCTN5, DCUN1D1, DCUN1D5, DDA1, DDB1, DDX1, DDX10, DDX17, DDX19A, DDX20, DDX23, DDX27, DDX31, DDX39A, DDX39B, DDX41, DDX42, DDX46, DDX47, DDX5, DDX50, DDX51, DDX52, DDX55, DDX56, DEAF1, DEK, DENND2B, DERA, DGCR8, DGKZ, DHX15, DHX16, DHX33, DHX34, DHX35, DHX36, DHX37, DHX38, DHX40, DHX8, DHX9, DIDO1, DIMT1, DIS3, DKC1, DLG3, DLST, DLX1, DLX3, DMAP1, DNAAF5, DNAJB1, DNAJB4, DNAJB6, DNAJC17, DNAJC25, DNAJC7, DNAJC8, DNAJC9, DNMT1, DNPH1, DNTTIP2, DOT1L, DPF2, DPH1, DPY30, DR1, DRG1, DROSHA, DSCC1, DSN1, DTL, DUS3L, DUSP11, DUSP12, DUSP23, DUT, DYNLT1, E2F3, E2F6, E4F1, EBNA1BP2, ECPAS, ECT2, EED, EEF1D, EFTUD2, EGR1, EHMT1, EHMT2, EIF3L, EIF4A3, EIF6, ELAC2, ELAVL1, ELF1, ELF2, ELF4, ELK1, ELK3, ELK4, ELL, ELOA, EMD, EME1, EMG1, EMSY, ENDOD1, ENOPH1, ENSA, EP300, EP400, EPC1, EPC2, EPOP, ERBIN, ERCC1, ERCC2, ERCC3, ERCC4, ERCC5, ERCC6, ERGIC1, ERH, ESF1, ESPL1, ESS2, ETAA1, ETV3, ETV6, EWSR1, EXOC4, EXOSC1, EXOSC10, EXOSC2, EXOSC3, EXOSC5, EXOSC7, EXOSC9, EYA1, EYA3, EYA4, EZH1, EZH2, FAAP100, FAAP24, FAF1, FAM107B, FAM111B, FAM120C, FAM32A, FAM50A, FAM50B, FAM76B, FANCA, FANCD2, FANCF, FANCI, FANCL, FANCM, FARSB, FBL, FBRS, FBXL18, FBXL6, FBXO11, FBXO28, FBXO31, FBXO46, FCF1, FCHSD1, FEN1, FGF2, FIBP, FIP1L1, FIZ1, FKBP5, FLYWCH1, FLYWCH2, FMN1, FNBP4, FOS, FOSB, FOSL1, FOSL2, FOXA1, FOXC1, FOXC2, FOXF2, FOXK1, FOXK2, FOXL2, FOXO3, FOXP1, FOXP4, FTSJ3, FUBP1, FUBP3, FUS, FYRD1, FYTTD1, GABPA, GABPB1, GABPB2, GAPDHS, GAR1, GATA2, GATA6, GATAD1, GATAD2A, GATAD2B, GATD1, GCLC, GDA, GDPD3, GEMIN2, GET3, GFPT1, GLE1, GLI3, GLIS2, GLYR1, GMEB1, GMEB2, GNL2, GNL3, GNL3L, GON4L, GPALPP1, GPATCH11, GPKOW, GPS1, GPS2, GRWD1, GSK3A, GSK3B, GSS, GTF2A1, GTF2A2, GTF2B, GTF2E1, GTF2E2, GTF2F1, GTF2F2, GTF2H1, GTF2H2, GTF2H3, GTF2H4, GTF2I, GTF2IRD1, GTF3C1, GTF3C2, GTF3C3, GTF3C4, GTF3C5, GTPBP4, GZF1, H1-0, H1-1, H1-10, H1-2, H1-4, H1-5, H2BC26, H2BC5, H3-3A, H3C1, H3C14, HASPIN, HAT1, HCFC1, HCFC2, HDAC1, HDAC2, HDAC3, HDGF, HDGFL2, HDGFL3, HDIP1, HEATR1, HEATR3, HECTD1, HELLS, HIC2, HIRA, HIVEP1, HJURP, HLTF, HMCES, HMG20A, HMG20B, HMGA1, HMGA2, HMGB1, HMGB2, HMGB3, HMGN1, HMGN2, HMGN3, HMGN4, HMGN5, HMGXB3, HMGXB4, HNRNPA0, HNRNPA1, HNRNPA1L2, HNRNPA2B1, HNRNPA3, HNRNPAB, HNRNPC, HNRNPD, HNRNPDL, HNRNPF, HNRNPH1, HNRNPH2, HNRNPH3, HNRNPK, HNRNPL, HNRNPLL, HNRNPM, HNRNPR, HNRNPU, HNRNPUL1, HNRNPUL2, HOMEZ, HOXA11, HOXB13, HOXC10, HOXC5, HOXC9, HP1BP3, HPSE, HSPA8, HTATSF1, ICE1, ICE2, IFI16, IFRD2, IGHMBP2, IGSF3, IK, IKZF5, IL37, ILF2, IMP3, IMP4, IMPA2, ING1, ING2, ING3, INO80, INO80B, INO80C, INO80E, INTS1, INTS13, INTS3, INTS4, INTS5, INTS6, INTS7, INTS8, INTS9, IPO11, IPO5, IPO8, IRF1, IRF2, IRF2BP2, IRF2BPL, ISG20L2, ISY1, ITCH, IWS1, JADE2, JDP2, JMJD1C, JRKL, JUN, JUNB, JUND, KANK2, KANSL1, KANSL3, KAT2B, KAT5, KAT6B, KAT7, KAT8, KCTD1, KCTD14, KCTD15, KDM1A, KDM1B, KDM2A, KDM2B, KDM3A, KDM4B, KDM4D, KDM5A, KDM5C, KDM6A, KHDC4, KHDRBS1, KHSRP, KIAA1328, KIF22, KIF23, KLF12, KLF16, KLF3, KLF4, KLF5, KLHL18, KMT2A, KMT2B, KMT2C, KMT5A, KMT5B, KNOP1, KPNA1, KPNA2, KPNA4, KPNB1, KRI1, KRR1, KRT77, L3MBTL2, LAMTOR2, LAS1L, LBR, LCOR, LDB1, LEMD2, LEMD3, LENG8, LEO1, LGALSL, LIG1, LIG3, LIN9, LLPH, LMNA, LMNB1, LMNB2, LRIF1, LRRC40, LRRC41, LRRC47, LRWD1, LSM10, LSM2, LSM3, LSM7, LUC7L, LUC7L2, LUC7L3, LYAR, LYRM4, MACROD1, MACROH2A1, MAD1L1, MAD2L1, MAD2L1BP, MAD2L2, MAFF, MAFK, MAK16, MAN2B1, MAP2K6, MAPK3, MAT2A, MATR3, MAU2, MAX, MAZ, MBD1, MBD2, MBD3, MBD4, MBD6, MBNL1, MBNL2, MBTD1, MCEE, MCM10, MCM2, MCM3, MCM4, MCM5, MCM6, MCM7, MCRS1, MDC1, ME1, MECP2, MED1, MED10, MED11, MED12, MED13, MED14, MED15, MED16, MED17, MED18, MED19, MED23, MED25, MED26, MED27, MED28, MED29, MED30, MED31, MED4, MED6, MED7, MED8, MED9, MEF2A, MEF2C, MEF2D, MEIS1, MEN1, MEPCE, METTL16, MFAP1, MGA, MGMT, MGST3, MIDEAS, MIER1, MIS18BP1, MKI67, MLF2, MLH1, MLLT1, MLLT10, MLLT6, MLX, MMS19, MMS22L, MNAT1, MNT, MON2, MORC2, MORC3, MORF4L1, MORF4L2, MPG, MPHOSPH10, MPHOSPH8, MPND, MRE11, MRGBP, MRTFA, MRTFB, MRTO4, MSH2, MSH3, MSH6, MSL1, MSL3, MTA1, MTA2, MTA3, MTBP, MTF2, MTREX, MUS81, MXI1, MYADM, MYBBP1A, MYBL1, MYBL2, MYC, MYG1, MYH14, MYNN, MYO1C, MYO1E, MYO6, MYOD1, MYPN, MYPOP, MZF1, NAA40, NAA50, NABP1, NABP2, NACC1, NAE1, NAIF1, NAMPT, NANS, NAP1L4, NAT10, NAV2, NAXE, NBN, NCAPD3, NCAPG2, NCAPH2, NCBP2, NCBP3, NCOA6, NCOR1, NCOR2, NDC1, NDC80, NEK7, NELFA, NELFB, NELFCD, NELFE, NFAT5, NFE2L1, NFE2L2, NFIA, NFIB, NFIC, NFIL3, NFIX, NFKB1, NFKBIL1, NFRKB, NFXL1, NFYA, NFYB, NFYC, NHEJ1, NIFK, NIP7, NIPBL, NKRF, NKX2-5, NLE1, NLRP10, NMD3, NMNAT1, NOAZFP, NOC3L, NOC4L, NOL10, NOL11, NOL4L, NOL6, NOL8, NOL9, NOLC1, NOM1, NONO, NOP10, NOP14, NOP16, NOP2, NOP53, NOP56, NOP58, NOP9, NOSIP, NPAS2, NPAT, NPC1, NPEPL1, NPM1, NR0B2, NR2C1, NR2C2, NR2F1, NR2F2, NR2F6, NR4A1, NR4A2, NRDC, NRF1, NRM, NSA2, NSD1, NSD2, NSFL1C, NSL1, NSMCE1, NSMCE2, NSMCE4A, NSUN2, NSUN5, NUCLEOLIN, NUDT21, NUF2, NUFIP1, NUFIP2, NUMA1, NUP107, NUP133, NUP153, NUP155, NUP188, NUP35, NUP37, NUP42, NUP43, NUP50, NUP54, NUP62, NUP85, NUP88, NUSAP1, NVL, NXF1, OARD1, OGFOD3, OGFR, OGG1, OGT, ORC1, ORC2, ORC3, ORC4, ORC5, ORC6, OTX1, OXNAD1, PAAF1, PABPN1, PAF1, PAK1IP1, PAK2, PALB2, PAPOLA, PAPOLB, PAPOLG, PARN, PARP1, PARP12, PARP2, PARP4, PATZ1, PAXBP1, PAXIP1, PAXX, PBRM1, PBX1, PBX2, PBX3, PBXIP1, PCBD1, PCBP1, PCF11, PCGF1, PCGF5, PCID2, PCNA, PCNP, PCYT1A, PDCD11, PDCD4, PDS5A, PDS5B, PDXK, PELO, PELP1, PEPD, PGAM1, PGLS, PGP, PHAX, PHC1, PHC2, PHC3, PHF1, PHF10, PHF12, PHF2, PHF20, PHF20L1, PHF21A, PHF3, PHF5A, PHF6, PHF8, PHIP, PHLDA2, PHLDB3, PIAS2, PIAS4, PIK3C2A, PIMREG, PIN4, PINX1, PITX1, PKNOX1, PKP1, PLCB3, PLRG1, PML, PMM2, PMS2, PNKP, PNN, PNO1, POGLUT2, POGZ, POLA2, POLD1, POLD2, POLDIP3, POLE3, POLL, POLR1A, POLR1B, POLR1C, POLR1E, POLR1F, POLR1G, POLR1H, POLR2A, POLR2B, POLR2C, POLR2E, POLR2G, POLR2H, POLR2L, POLR3A, POLR3B, POLR3C, POLR3D, POLR3E, POLR3F, POM121, POP1, POP4, POP5, POP7, POU2F1, POU2F3, PPARG, PPHLN1, PPIE, PPIG, PPIL1, PPIL2, PPIL3, PPIL4, PPM1D, PPM1G, PPME1, PPP1CB, PPP1R10, PPP1R7, PPP1R8, PPP4C, PPP4R1, PPP4R3A, PPWD1, PQBP1, PRCC, PRDM1, PRDM10, PRDM15, PRDM4, PRIM2, PRKAA1, PRKDC, PRMT1, PROSER1, PRP4K, PRPF19, PRPF3, PRPF31, PRPF38A, PRPF4, PRPF40A, PRPF6, PRPF8, PRR14, PRR14L, PRR3, PSIP1, PSMA1, PSMA6, PSMB1, PSMB2, PSMB4, PSMB7, PSMC3IP, PSMD1, PSMD13, PSMD14, PSMD3, PSMD4, PSMD7, PSME3, PSMG2, PSPC1, PTBP1, PTBP2, PTBP3, PTK6, PTPA, PTPN23, PUF60, PUM3, PURB, PUS7, PWP1, PWP2, PWWP2A, QKI, QRICH1, QSER1, RAB3GAP1, RAB5A, RAB8A, RAB9A, RACGAP1, RACK1, RAD18, RAD21, RAD23A, RAD23B, RAD50, RAD51AP1, RAD52, RAE1, RAI1, RAI14, RALGAPB, RALY, RAN, RANBP2, RANBP9, RANGAP1, RARG, RAVER1, RB1, RBBP4, RBBP5, RBBP6, RBBP7, RBIS, RBM10, RBM12, RBM12B, RBM14, RBM15, RBM15B, RBM17, RBM19, RBM22, RBM25, RBM26, RBM27, RBM28, RBM3, RBM33, RBM34, RBM39, RBM4, RBM42, RBM45, RBM4B, RBM5, RBM6, RBM7, RBM8A, RBMS2, RBMX, RBMX2, RBMXL1, RBPJ, RBX1, RCC1, RCL1, RCOR1, RCOR2, RCOR3, RDH14, RECQL, RECQL4, RECQL5, REPIN1, REST, REXO4, RFC1, RFC2, RFC3, RFC4, RFC5, RFWD3, RFX1, RFX3, RFX5, RFXANK, RFXAP, RGPD5, RGPD8, RIF1, RING1, RIOX1, RIOX2, RLF, RLIM, RMI1, RMI2, RMP64, RNASEH2B, RNF144B, RNF169, RNF2, RNF20, RNF40, RNGTT, RNMT, RNPC3, RNPS1, RPA1, RPA2, RPF1, RPF2, RPL18A, RPL22, RPL22L1, RPL27, RPL7A, RPP25, RPP30, RPP38, RPP40, RPRD1B, RPRD2, RPS19, RPS6KA3, RPS6KA4, RPUSD3, RREB1, RRN3, RRP12, RRP36, RRP7A, RRP9, RRS1, RSBN1, RSBN1L, RSL24D1, RSRC1, RTCA, RTCB, RTF2, RTRAF, RUNX1, RUNX2, RUNX3, RXRA, RXRB, RYBP, S100A4, S100P, SACK1A, SAFB, SAFB2, SALL4, SAMHD1, SAP130, SAP18, SAP30, SAP30BP, SARNP, SART1, SART3, SATB2, SCAF1, SCAF11, SCAF4, SCAF8, SCAI, SCFD2, SCMH1, SDAD1, SDCBP2, SDE2, SEC11A, SEC11C, SEC13, SEC24A, SEC24B, SELENBP1, SELENOH, SENP1, SENP3, SEPHS1, SERF2, SERPINB8, SERPINB9, SET, SETD1A, SETD2, SETD5, SETMAR, SETX, SF1, SF3A1, SF3A2, SF3A3, SF3B1, SF3B2, SF3B3, SF3B4, SF3B5, SF3B6, SFMBT2, SFPQ, SFSWAP, SGF29, SGO1, SGO2, SGPP1, SGTA, SHCBP1, SHPK, SIN3A, SIN3B, SINHCAF, SIPA1, SIRT6, SIRT7, SIX2, SIX4, SKI, SKIC2, SKIC3, SKIL, SKP1, SLC1A3, SLC25A12, SLC3A2, SLC4A1AP, SLC4A2, SLC75A1, SLF1, SLF2, SLFN5, SLTM, SLU7, SLX9, SMARCA1, SMARCA2, SMARCA4, SMARCA5, SMARCAD1, SMARCAL1, SMARCB1, SMARCC1, SMARCC2, SMARCD1, SMARCD2, SMARCE1, SMC1A, SMC2, SMC3, SMC5, SMC6, SMCHD1, SMG8, SMNDC1, SMPD4, SMTN, SMUG1, SNAI1, SNAPC2, SNAPC4, SNIP1, SNRNP200, SNRNP27, SNRNP35, SNRNP40, SNRNP48, SNRNP70, SNRPA, SNRPA1, SNRPB, SNRPB2, SNRPC, SNRPD3, SNW1, SON, SOX13, SP1, SP100, SP110, SP140L, SP2, SP3, SP4, SPAST, SPECC1, SPEN, SPIN1, SPTBN4, SPTY2D1, SRCAP, SREK1, SRF, SRFBP1, SRM, SRP14, SRRM1, SRRM2, SRRT, SRSF1, SRSF10, SRSF11, SRSF2, SRSF3, SRSF4, SRSF5, SRSF6, SRSF7, SRSF9, SS18, SSB, SSBP3, SSBP4, STAG1, STAG2, STAMBP, STAT1, STAU2, STEAP4, STEEP1, STK10, STK26, STK35, STXBP3, SUB1, SUGP1, SUGP2, SUMO1, SUMO2, SUMO3, SUN1, SUN2, SUPT16H, SUPT20H, SUPT3H, SUPT5H, SUPT7L, SURF2, SURF6, SUZ12, SYF2, SYMPK, SYNCRIP, SYNE3, TADA1, TADA2A, TADA2B, TADA3, TAF1, TAF10, TAF11, TAF13, TAF15, TAF1C, TAF3, TAF4, TAF4B, TAF5, TAF5L, TAF6, TAF6L, TAF7, TAF8, TAF9, TAF9B, TARDBP, TASOR, TASOR2, TATDN1, TBL1X, TBL1XR1, TBL3, TBP, TBX3, TCEA1, TCEANC2, TCERG1, TCF12, TCF20, TCF3, TCF7L2, TCOF1, TDP1, TDP2, TEAD1, TEAD4, TERF2, TERF2IP, TEX10, TFAP2A, TFAP2B, TFAP2C, TFCP2, TFDP1, TFDP2, TFIP11, TGIF1, THAP1, THAP11, THOC1, THOC2, THOC3, THOC5, THOC6, THRAP3, THY1, THYN1, TIA1, TIAL1, TICRR, TIGD2, TIMELESS, TKT, TLE3, TLK1, TMA16, TMA7, TMEM201, TMEM209, TMEM35B, TMPO, TMUB1, TNKS, TNPO1, TOE1, TOP1, TOP2A, TOP2B, TOP3B, TOPBP1, TOR1AIP1, TOX4, TP53BP1, TPI1, TPPP3, TPR, TPRG1, TPX2, TRA2A, TRA2B, TRAF4, TRERF1, TRIM27, TRIM28, TRIM41, TRIP12, TRIP13, TRIR, TRMT1L, TRPM4, TRPS1, TRRAP, TSHZ1, TSLIG2, TSLIG3B, TSNAX, TSPYL1, TSR1, TTC21A, TTC3, TTF1, TUT1, TWIST2, TXNL4A, TXNRD1, U2AF1, U2AF2, U2SURP, UACA, UBA1, UBA2, UBE2E1, UBE2I, UBE2M, UBE2N, UBE2T, UBE2V1, UBE2V2, UBE4A, UBFD1, UBN1, UBN2, UBP1, UBQLN1, UBQLN4, UBR4, UBR5, UBTF, UBXN7, UGDH, UHRF1, UHRF2, UIMC1, UNC45A, UNG, UPF1, UPF3A, UPP1, URB1, URB2, USF1, USF2, USP1, USP22, USP24, USP28, USP3, USP36, USP39, USP42, USP48, USP7, UTP11, UTP14A, UTP18, UTP20, UTP23, UTP3, UTP4, UTP6, VDR, VEZF1, VIRMA, VPS72, VRK1, VRK3, VWA5A, WAC, WAPL, WASHC4, WASHC5, WBP11, WDHD1, WDR13, WDR18, WDR25, WDR3, WDR33, WDR36, WDR46, WDR5, WDR55, WDR74, WDR76, WDR82, WIZ, WRAP53, WRN, WRNIP1, WTAP, XAB2, XPC, XPO1, XPO5, XPO6, XPOT, XRCC1, XRCC5, XRCC6, XRN2, YAF2, YAP1, YBEY, YEATS2, YEATS4, YLPM1, YTHDC1, YY1, YY1AP1, ZBED4, ZBED6, ZBTB1, ZBTB11, ZBTB20, ZBTB21, ZBTB24, ZBTB35, ZBTB38, ZBTB4, ZBTB40, ZBTB43, ZBTB44, ZBTB48, ZBTB7A, ZBTB7B, ZBTB9, ZC3H11A, ZC3H13, ZC3H14, ZC3H18, ZC3H3, ZC3H4, ZC3H8, ZC3HC1, ZCCHC8, ZCCHC9, ZDHHC5, ZEB1, ZEB2, ZFAND6, ZFAT, ZFC3H1, ZFHX3, ZFP37, ZFP64, ZFP91, ZFR, ZFX, ZGPAT, ZHX1, ZHX2, ZHX3, ZIC2, ZKSCAN1, ZKSCAN2, ZKSCAN4, ZKSCAN8, ZMYM3, ZMYM4, ZMYND11, ZMYND8, ZNF106, ZNF142, ZNF143, ZNF146, ZNF148, ZNF16, ZNF174, ZNF184, ZNF205, ZNF207, ZNF217, ZNF219, ZNF22, ZNF24, ZNF274, ZNF280C, ZNF281, ZNF292, ZNF3, ZNF317, ZNF318, ZNF320, ZNF326, ZNF335, ZNF341, ZNF346, ZNF35, ZNF350, ZNF354A, ZNF362, ZNF384, ZNF414, ZNF444, ZNF45, ZNF451, ZNF460, ZNF462, ZNF471, ZNF483, ZNF512, ZNF512B, ZNF516, ZNF532, ZNF574, ZNF579, ZNF581, ZNF587, ZNF592, ZNF593, ZNF609, ZNF618, ZNF623, ZNF627, ZNF628, ZNF629, ZNF638, ZNF639, ZNF652, ZNF653, ZNF664, ZNF668, ZNF687, ZNF689, ZNF691, ZNF692, ZNF711, ZNF740, ZNF768, ZNF771, ZNF777, ZNF787, ZNF800, ZNF865, ZNHIT1, ZRANB2, ZSCAN20, ZSCAN25, ZSCAN26, ZSCAN29, ZSCAN5A, ZSWIM9, ZXDC, ZZEF1, ZZZ3
